Paper: PMC5590890
Gene lists read by software from the paper's tables and supplementary files (Rummagene). Names were converted to human gene symbols, whatever the organism studied; row order is not kept.

Column: pone.0184159.s001.xlsx-Table_H-Gene; pone.0184159.s001.xlsx-Table_H-Symbol
Caption: specific selection criteria for septic and control subjects are provided in Table A in **S1 File**  Table A in S1 File. Cohort specific selection criteria for septic and control subjects. Table B in S1 File. Cohort specific microbiology data for bacterial, viral, and fungal infections of septic subjects. Table C in S1 File. Expression data of genes that differed significantly among all septic age groups. Table D in S1 File. Averaged profiles of k-mean clustering for each septic age group. Table E in S1 File. Predicted differences in canonical pathways among septic age groups. Table F in S1 File. Immune-related pathways with variations in at least two of the individual group comparisons. Table G in S1 File. Immune-related pathways with variations unique to individual group comparisons. Table H in S1 File. Expression data of genes that differed significantly in response to sepsis among adults. Table I in S1 File. Expression data of genes that differed significantly in response to sepsis among children. Table J in S1 File. Expression data of genes that differed significantly in response to sepsis among infants. Table K in S1 File. Expression data of genes that differed significantly in response to sepsis among neonates. Table L in S1 File. Expression data of a common cluster of genes that changed response to sepsis regardless of age group.(XLSX)  Click here for additional data file
Genes (847): ABCB1, ABCE1, ABHD14A, ABLIM1, ACAA1, ACSL1, ACSL3, ACSL4, ACTR1B, ACVR1, ADAM9, ADCY3, ADM, AGPAT2, AGPAT5, AHNAK, AIM2, AKR1B1, ALDH1A1, ALDH9A1, ALOX5AP, ALPL, AMPD2, ANKRD46, ANKS1A, ANP32B, ANXA3, AP3B2, AP3M2, APBA2, APEX1, APH1B, APOL6, APRT, AQP3, AQP9, ARG1, ARHGEF18, ARHGEF3, ARL4C, ARMC1, ARRB2, ASCC2, ASF1A, ASPH, ASPM, ATF7IP2, ATIC, ATOX1, ATP6V1C1, ATP6V1D, ATP8B4, AUTS2, AZU1, B4GALT4, B4GALT5, BACH2, BAMBI, BANK1, BASP1, BATF, BAZ1A, BCL11A, BCL11B, BCL2A1, BCL3, BCL6, BIK, BIN1, BLK, BLNK, BLOC1S1, BMX, BPI, BST1, BTN3A3, BUB3, C1GALT1C1, C1QA, C1QB, C21orf91, C3AR1, CA4, CA5B, CABIN1, CACNA2D3, CAMK4, CAMP, CAPG, CASP5, CBLB, CBX7, CCL5, CCNA1, CCNB2, CCND2, CCR3, CCR6, CCR7, CD160, CD163, CD177, CD1C, CD2, CD22, CD244, CD28, CD3D, CD3E, CD3G, CD4, CD40LG, CD44, CD5, CD52, CD55, CD58, CD59, CD6, CD63, CD7, CD74, CD79A, CD79B, CD81, CD82, CD8A, CD96, CD99, CDA, CDADC1, CDC20, CDC23, CDC42EP3, CDK5RAP2, CEACAM1, CEACAM3, CEACAM4, CEACAM6, CEBPB, CEBPD, CEP55, CFLAR, CHMP5, CHMP7, CIB1, CIRBP, CKAP4, CKS2, CLC, CLEC1B, CLEC2D, CLEC4E, CLEC5A, CLIC1, CLIC2, CLIC3, CLIC4, CLNS1A, CLSTN1, CNIH4, CNNM3, COG2, COL17A1, CPA3, CPD, CPVL, CR1, CRIP1, CRIP2, CRISP3, CRY1, CRYZ, CSF1R, CSF2RA, CSF3R, CST7, CSTA, CTNNAL1, CTSD, CTSO, CTSW, CX3CR1, CXCR3, CXCR4, CYFIP2, CYP1B1, DAAM2, DACH1, DBP, DCTD, DDAH2, DDX10, DDX18, DDX24, DDX47, DEFA4, DENND2D, DENND4C, DGKA, DHCR7, DHRS3, DHRS9, DIAPH2, DNAJA1, DNAJA3, DNAJC3, DNMT1, DOCK9, DOK3, DPEP2, DPP4, DPYSL2, DUSP3, DYNLT1, DYRK2, DYSF, E2F5, EBI3, ECHDC2, ECHDC3, EEF1G, EEF2, EIF1AY, EIF2AK3, EIF4A2, EIF4G3, ELL2, ELMO2, EMILIN2, ENOSF1, ENTPD1, ENTPD7, EP400, EPHA4, EPHX2, ETS1, ETS2, ETV7, EVL, EXOSC10, EXOSC4, EXOSC8, F5, FAM3C, FAS, FBL, FBXO21, FCAR, FCER1A, FCER1G, FCGR1A, FEM1C, FES, FFAR2, FFAR3, FGF13, FGR, FKBP4, FKBP5, FLOT1, FLOT2, FLT3LG, FNBP4, FOLR3, FOSL2, FPR1, FURIN, FUT7, FXYD5, FYCO1, FYN, G0S2, GADD45A, GADD45B, GALNT14, GALNT2, GAPDH, GARRE1, GAS7, GATA3, GCH1, GCLM, GGA2, GGH, GIMAP4, GIMAP5, GIMAP6, GK, GLA, GLRX, GM2A, GNA15, GNLY, GNS, GOT2, GPA33, GPD1L, GPR18, GPRASP1, GRAMD1C, GRB10, GRN, GSPT2, GSTO1, GSTP1, GZMA, GZMB, GZMH, GZMK, GZMM, H1-2, H2BC12, H2BC21, H2BC5, H4C4, H4C8, HBE1, HCK, HDAC4, HDC, HDDC2, HGF, HIGD2A, HIP1, HK3, HLA-DMA, HLA-DMB, HLA-DOB, HLA-DPA1, HLA-DPB1, HLA-DRA, HMG20A, HMGB2, HMGN3, HMMR, HP, HPSE, HSD17B8, HSPA8, HSPB1, HTATIP2, IARS1, ICAM1, ICAM2, ICOS, ID2, ID3, IDI1, IER3, IFI27, IFI35, IFIT1, IFITM3, IFNAR1, IFNGR1, IGF2BP3, IGSF6, IL10RA, IL10RB, IL18R1, IL18RAP, IL1B, IL1R1, IL1R2, IL1RN, IL2RB, IL32, IL4R, IL7R, ILF3, IMP3, IMPDH2, INPP4B, IRAK3, IRF7, IRF8, ISOC1, ITGA4, ITGA6, ITGA7, ITGAM, ITGB7, ITK, ITM2A, ITPKB, ITPKC, ITPR3, JAK2, JAK3, JARID2, JUNB, KCNJ15, KCNJ2, KIF1B, KL, KLHL2, KLHL3, KLRB1, KLRD1, KLRF1, KLRG1, KLRK1, LAIR1, LANCL1, LARS1, LAX1, LBH, LCK, LCN2, LDHA, LDHB, LDLRAP1, LEF1, LEPROTL1, LETMD1, LGALS1, LGALS2, LHFPL2, LILRA3, LILRA5, LIMA1, LIME1, LIMK2, LIN7A, LMNB1, LPIN1, LPXN, LRBA, LRIG1, LRPAP1, LRPPRC, LRRN3, LTA4H, LTB4R, LTF, LY75, LY86, LY9, LY96, MAD1L1, MAFG, MAGED1, MAL, MALT1, MAN1C1, MAP3K4, MAP4K1, MAPK14, MARCKS, MARCKSL1, MARCO, MATK, MBNL1, MCCC1, MCM3, MCTP2, MDFIC, MEF2A, MEF2C, MERTK, METAP1, MFNG, MGAM, MGMT, MICAL1, MIPEP, MKNK1, MME, MMP8, MMP9, MMRN1, MORC2, MOSPD3, MPHOSPH9, MPO, MR1, MRPS18B, MRPS27, MS4A1, MS4A4A, MSRA, MSRB2, MT1G, MTA1, MTF1, MTHFD2, MTHFS, MTR, MVP, MXD3, MYBPC3, MYC, MYCBP2, MYO10, NAP1L1, NAT10, NCALD, NCF4, NCR3, NDST2, NDUFAF1, NDUFB3, NECTIN2, NEDD4, NELL2, NFATC3, NFE2, NFIL3, NFKBIA, NHERF1, NMT2, NOL11, NOL9, NOLC1, NOP53, NPAT, NPM1, NQO2, NR1D2, NR3C2, NRDC, NT5E, NUCB1, NUCLEOLIN, NUP210, NUSAP1, OAT, OLFM4, OPLAH, ORM1, OSBPL10, OSBPL3, OSM, OSTF1, OTULINL, OXCT1, P2RX1, P2RY10, PABPC4, PADI4, PAFAH2, PANK4, PARP1, PBXIP1, PCMT1, PCMTD2, PCOLCE2, PCSK5, PCSK7, PCYOX1, PDCD4, PDGFC, PDSS1, PEBP1, PECR, PEX3, PFAS, PFKFB2, PFKFB3, PFKFB4, PGD, PGK1, PGLYRP1, PHF21A, PHTF1, PIK3C2B, PITPNC1, PLA2G4A, PLA2G7, PLAC8, PLCG1, PLEKHA1, PLEKHB1, PLEKHF1, PLP2, PLSCR1, PLVAP, POLE3, POR, PPP1R16B, PPP1R3D, PPP3CC, PRF1, PRKCD, PRKCH, PRKCQ, PRKRA, PRKX, PRNP, PRPF19, PRPF8, PRPS1, PRSS23, PRTN3, PSENEN, PSMA6, PSTPIP2, PTER, PTGDR, PTGER4, PTMA, PTPN4, PTPRCAP, PTPRK, PTX3, PURA, PWP1, PYGL, RAB13, RAB20, RAB27A, RAB31, RAB32, RAB8B, RALB, RASA2, RASA3, RASGRP1, RBBP7, RBL2, RDH5, RETN, REV3L, RGL1, RHAG, RHBDF2, RHOF, RIT1, RNASE2, RNASE3, RNF125, RNF24, RPA1, RPA4, RPGRIP1, RPL10A, RPL13A, RPL14, RPL15, RPL18, RPL19, RPL26, RPL3, RPL35, RPL36, RPL37, RPL4, RPL5, RPL7A, RPS13, RPS14, RPS16, RPS19, RPS27A, RPS3, RPS4Y1, RPS6KA5, RRAGD, RRM2, RRN3, RRS1, RSAD1, RSL1D1, RTN1, RUNX3, S100A11, S100A12, S100A9, S100P, SAMSN1, SATB1, SCO2, SCPEP1, SDAD1, SDF2, SEH1L, SELL, SEMA4A, SEPHS2, SERINC5, SERPINB1, SERPINB2, SERPING1, SESN1, SET, SETD6, SF3A3, SF3B3, SGPP1, SH2D1A, SH2D2A, SH3GLB1, SH3YL1, SHQ1, SIAH2, SIDT1, SIGIRR, SIGLEC5, SIGLEC9, SIL1, SIT1, SLA, SLAMF1, SLAMF7, SLAMF8, SLC11A1, SLC12A9, SLC1A3, SLC22A4, SLC25A28, SLC36A1, SLC38A1, SLC39A6, SLC39A8, SLC4A7, SLC7A6, SLC9A8, SLC9D1, SLCO4A1, SLPI, SMAD3, SMARCD3, SMPDL3A, SMS, SMYD2, SNX3, SOCS3, SOD2, SOS2, SP100, SPAG5, SPCS3, SPI1, SPIB, SPOCK2, SPON2, SPTAN1, SPTLC2, SQOR, SRPK1, SSBP2, SSRP1, ST3GAL4, ST3GAL5, ST6GAL1, STAT4, STK3, STK39, STOM, STX11, STXBP2, SUCLG2, SULT1B1, SYNJ2BP, TAF4, TARBP1, TBC1D2, TBC1D4, TCERG1, TCF7, TCL1A, TCN1, TCN2, TDRD3, TGFA, TGFBI, TGFBR3, THAP12, THUMPD1, TIAM1, TIMM10, TIMP1, TIMP2, TIPARP, TK1, TLE5, TLR2, TLR4, TLR5, TLR8, TMCC2, TMEM109, TMEM14A, TNFAIP3, TNFAIP6, TNFRSF25, TOB1, TOMM20, TOP2A, TOX, TP53I3, TPM4, TPST1, TPST2, TRAF5, TRAPPC6A, TRAT1, TRIB1, TRIB2, TRIM25, TRIM28, TRIM32, TRIM44, TRIT1, TSPAN3, TSPAN5, TTC19, TTC3, TUBGCP5, TULP4, TXK, TXN, UBA2, UBAP1, UBASH3A, UBE2J1, UBP1, UGCG, UPB1, UPP1, USP11, VAMP5, VASP, VIPR1, VNN1, VNN2, VPREB3, VSIG4, WIPI1, WWP1, XK, XPC, YIPF1, YWHAQ, ZAP70, ZC3H12A, ZC3H3, ZDHHC3, ZFAND1, ZHX2, ZNF146, ZNF329, ZNF337, ZNF395, ZNF529, ZZZ3

Column: pone.0184159.s001.xlsx-Table_I-ProbeSet; pone.0184159.s001.xlsx-Table_I-Name
Genes (651): ABCE1, ABLIM1, ACP3, ACSL1, ACSL4, ACTL6A, ADA, ADAM17, ADAM9, ADAMTS3, ADCY3, ADK, ADM, AFG3L2, AGPAT5, AIM2, AKAP11, AKR1B1, ALDH5A1, ALOX5, ALOX5AP, ALPL, AMIGO2, ANKRD46, ANP32B, ANXA1, ANXA3, AP3B2, APEX1, APH1B, APRT, AQP3, AQP9, ARG1, ARHGEF18, ARHGEF3, ARL4C, ARMC1, ASF1A, ASGR2, ASPH, ATF7IP2, ATIC, ATP2B1, ATP6V1C1, ATP8B4, ATXN1, ATXN10, B4GALT5, BACH2, BANK1, BASP1, BATF, BAZ1A, BCAT1, BCL11A, BCL11B, BCL2A1, BCL3, BCL6, BIN1, BIRC3, BLNK, BLOC1S1, BMX, BPGM, BPI, BST1, BTN3A1, BTN3A2, BTN3A3, BUB3, BZW2, C1QA, C1QB, C3AR1, CA4, CACNA2D3, CAMK4, CAMKK2, CAMP, CAPG, CAPN3, CASP5, CBLB, CCL5, CCNA1, CCPG1, CCR1, CCR3, CCR6, CCR7, CD14, CD160, CD163, CD177, CD1C, CD2, CD28, CD3D, CD3E, CD3G, CD5, CD55, CD58, CD59, CD63, CD72, CD79A, CD82, CD8A, CD96, CDA, CDC42EP3, CDK5RAP2, CDKN2D, CEACAM1, CEACAM4, CEACAM6, CEBPA, CEBPD, CEBPE, CERT1, CFLAR, CHI3L2, CHMP7, CHPT1, CKAP4, CLC, CLEC1B, CLEC2D, CLEC4E, CLEC5A, CLIC3, CLNS1A, CNIH4, CORO2A, CPA3, CPD, CPVL, CR1, CREB5, CREG1, CRISP3, CRTAM, CRY1, CRYZ, CSF2RA, CSF3R, CST7, CTSD, CTSO, CTSW, CUTA, CX3CR1, CYP1B1, DAAM2, DACH1, DDAH2, DDX47, DEFA4, DENND2D, DENND3, DHCR7, DHRS3, DHRS9, DNAJA3, DNAJC10, DNASE1L1, DNMT1, DOK3, DPP4, DRC8, DSC2, DUSP3, DYRK2, DYSF, E2F3, E2F5, ECHDC3, EEF1A1, EEF1G, EEF2, EHD1, EIF2AK3, EIF4G3, ELP3, EMILIN2, ENOSF1, ENTPD1, ENTPD7, EPHX2, ETS1, ETS2, EVL, EXOSC4, EXOSC8, EXT1, F5, FAM3C, FBL, FBXO9, FCAR, FCER1A, FCER1G, FCGR1A, FEM1C, FES, FFAR2, FFAR3, FGF13, FGR, FKBP5, FLOT1, FLOT2, FLT3LG, FOLR3, FOSL2, FPR1, FURIN, FUT7, FYN, G0S2, GADD45A, GALNT14, GALNT2, GAS7, GATA3, GCA, GCC2, GCLM, GIMAP4, GIMAP5, GIMAP6, GK, GLO1, GLRX, GM2A, GNA15, GNAQ, GNLY, GNS, GPR171, GPR18, GPRASP1, GRAMD1C, GRB10, GRN, GSPT2, GSR, GTF3A, GZMA, GZMB, GZMH, GZMK, GZMM, H1-0, H1-2, H2BC12, H2BC21, H2BC5, H4C4, H4C8, HCK, HDAC4, HGF, HIP1, HK3, HLA-DMA, HLA-DMB, HLA-DOB, HLA-DPA1, HLA-DPB1, HMG20A, HMGN3, HOXB2, HP, HPSE, HSPB1, HTATIP2, IARS1, ICAM2, ID3, IDI1, IER3, IFI27, IFI35, IFITM3, IL10, IL10RA, IL10RB, IL18R1, IL18RAP, IL1B, IL1R1, IL1R2, IL1RAP, IL1RN, IL2RB, IL32, IL7R, IMP3, IMPA2, INPP4B, IPO7, IRAK3, ISOC1, ITGA4, ITGA7, ITK, ITM2A, ITM2C, ITPKC, JAK2, JUNB, KCNJ15, KCNJ2, KHDC4, KIF1B, KL, KLF5, KLF7, KLHDC2, KLHL2, KLRB1, KLRC3, KLRD1, KLRF1, KLRG1, KLRK1, KPNA5, LAIR1, LANCL1, LARS1, LAX1, LBH, LCK, LCN2, LDHA, LDHB, LDLRAP1, LEF1, LEPROTL1, LGALS1, LGALS2, LHFPL2, LILRA2, LILRA3, LILRA5, LIME1, LIMK2, LIN7A, LIPT1, LMNB1, LPIN1, LRBA, LRPPRC, LRRFIP2, LRRN3, LTB4R, LTF, LY9, LY96, MAFG, MAGEH1, MAL, MALT1, MAN1A1, MAN1C1, MANSC1, MAP1LC3B, MAP4K1, MAPK14, MARCKS, MARCKSL1, MARCO, MCTP2, MDFIC, MDH1, MEF2C, MERTK, METAP1, MFHAS1, MGAM, MICAL1, MKNK1, MLLT11, MLLT3, MME, MMP8, MMP9, MORC2, MPHOSPH9, MPO, MRPL9, MRPS18B, MRPS27, MS4A1, MS4A4A, MSRA, MSRB2, MTF1, MTHFS, MTMR3, MTR, MYL6, NAP1L1, NARF, NCF4, NCR3, NDST2, NDUFAF1, NEDD4, NELL2, NEU1, NFE2, NFIL3, NMT2, NOC3L, NOL11, NOP53, NQO2, NR1D2, NRN1, NSUN3, OAT, ODC1, OFD1, OLFM4, OPLAH, OPTN, ORM1, OSBPL3, OSGEPL1, OSM, OTULINL, OXCT1, P2RX1, P2RY10, PABPC4, PADI4, PAPSS1, PARP1, PCMTD2, PCOLCE2, PCYT1A, PDCD4, PDGFC, PDSS1, PDZD8, PEBP1, PECR, PEX3, PFKFB2, PFKFB3, PFKFB4, PGD, PGLYRP1, PHF10, PHF21A, PHTF1, PIK3CB, PKIA, PLAAT4, PLAC8, PLEKHA1, PLOD1, PLP2, PLSCR1, PNOC, POP5, POR, POU2AF1, PPP1R3D, PPP3CC, PRF1, PRKACB, PRKCD, PRKCH, PRKCQ, PSTPIP2, PTPN4, PTPRCAP, PTX3, PYGL, QPCT, RAB13, RAB20, RAB27A, RAB31, RAB32, RALB, RASGRP1, RBBP7, RETN, RFX2, RFX5, RIT1, RNASE2, RNASE3, RNASE6, RNF125, RNF141, RNF24, RORA, RPIA, RPL10A, RPL13A, RPL15, RPL19, RPL3, RPL4, RPL5, RPL7A, RPS13, RPS16, RPS6KA5, RRAGD, RRAS2, RRN3, RSL1D1, RTN1, RUNX3, S100A11, S100A12, S100A9, S100P, SACS, SAMSN1, SATB1, SCPEP1, SEMA4A, SERINC5, SERPINB1, SERPINB2, SH2D1A, SH3GLB1, SH3YL1, SIDT1, SIGLEC5, SIGLEC9, SIT1, SLA, SLAMF1, SLC11A1, SLC12A7, SLC12A9, SLC16A3, SLC16A6, SLC1A3, SLC22A4, SLC25A37, SLC25A5, SLC28A3, SLC38A1, SLC66A3, SLC9D1, SLCO4C1, SLPI, SMARCD3, SMPDL3A, SMYD2, SNRPA1, SNX27, SNX3, SOCS3, SOS2, SPI1, SPIB, SPOCK2, SPON2, SPTLC2, SQOR, SRPK1, SSBP2, SSH1, ST3GAL5, STAT4, STAT5B, STK3, STK39, STOM, STX11, STXBP2, SUCLG2, SULT1B1, SYNJ2BP, TARBP1, TBC1D2, TBC1D4, TBX21, TBXAS1, TCERG1, TCF7, TCL1A, TCN1, TCN2, TGFA, TGFBI, TGFBR3, TIAM1, TIMP1, TIMP2, TIPARP, TLR2, TLR4, TLR5, TLR8, TMEM14A, TMEM33, TNFAIP6, TNFRSF17, TOM1, TOX, TP53I3, TPST1, TPST2, TRAF5, TRAT1, TRIB2, TRPS1, TSPAN13, TSPAN2, TTC19, TXK, TXN, UBA2, UBAP1, UBASH3A, UBE2H, UBE2J1, UGCG, UNG, UPB1, UPP1, VAMP5, VIM, VNN1, VNN2, VPREB3, VSIG4, WIPI1, XCL1, YIPF1, ZAP70, ZC3H12A, ZDHHC3, ZNF302, ZNF529, ZNF83, ZYX

Column: pone.0184159.s001.xlsx-Table_J-Gene; pone.0184159.s001.xlsx-Table_J-Name
Genes (511): ABLIM1, ACP3, ACSL1, ADA, ADAM9, ADAMTS3, ADCY3, ADK, ADM, AIM2, AKAP11, AKR1B1, ALDH1A1, ALOX5, ALOX5AP, ALPL, AMIGO2, ANKRD46, ANXA3, AP3B2, APEX1, APH1B, AQP3, AQP9, ARG1, ARHGEF18, ARHGEF3, ARL4C, ASCC2, ASGR2, ASPH, ATF7IP2, ATP2B1, ATP6V1C1, ATP8B4, AZU1, B4GALT5, BACH2, BASP1, BATF, BCAT1, BCL11A, BCL11B, BCL2A1, BCL3, BCL6, BIRC3, BLNK, BLOC1S1, BMX, BPI, BST1, BTN3A1, BTN3A2, BTN3A3, BUB3, C1QA, C1QB, C3AR1, C5AR1, CA4, CACNA2D3, CAMK4, CAMP, CAPG, CAPN3, CASP5, CBLB, CCL5, CCNA1, CCPG1, CCR1, CCR3, CCR6, CCR7, CD14, CD160, CD163, CD177, CD1C, CD2, CD28, CD3D, CD3E, CD3G, CD55, CD58, CD59, CD63, CD69, CD8A, CD96, CDA, CDC42EP3, CDKN2D, CEACAM1, CEACAM4, CEACAM6, CEBPA, CEBPD, CEBPE, CHMP7, CKAP4, CLC, CLEC1B, CLEC2D, CLEC4E, CLEC5A, CLIC2, CLIC3, CLNS1A, CNIH4, CPA3, CPD, CR1, CREB5, CREG1, CRISP3, CRTAM, CRY1, CRYZ, CSF2RA, CSF3R, CST7, CTSD, CTSG, CTSO, CTSW, CUTA, CX3CR1, CYP1B1, DAAM2, DACH1, DDAH2, DEFA4, DENND2D, DHRS3, DHRS9, DNAJA3, DNAJC10, DNASE1L1, DNMT1, DOK3, DSC2, DUSP3, DYRK2, DYSF, DZIP3, E2F5, ECHDC3, EHD1, EIF2AK3, EMILIN2, ENOSF1, ENTPD7, EPHX2, ETS1, ETS2, EVL, EXOSC4, F5, FBL, FCAR, FCER1A, FCER1G, FCGR1A, FES, FFAR2, FFAR3, FGF13, FKBP5, FLOT1, FLOT2, FLT3LG, FOLR3, FPR1, FURIN, FUT7, FYN, G0S2, GABARAPL2, GADD45A, GALNT14, GALNT2, GAS7, GATA3, GCA, GCC2, GCLM, GIMAP4, GIMAP5, GIMAP6, GK, GNA15, GNAQ, GNLY, GNS, GPR18, GPRASP1, GRB10, GRN, GSPT2, GSR, GZMA, GZMB, GZMH, GZMK, H1-0, H1-2, H2BC5, H4C8, HCK, HDAC4, HGF, HIP1, HK3, HLA-DMA, HLA-DMB, HLA-DOB, HLA-DPA1, HLA-DPB1, HMG20A, HMGN3, HMGN4, HMOX1, HOXB2, HP, HPSE, HSPA1A, HSPB1, ID3, IDI1, IER3, IFIT1, IFITM3, IL10, IL10RA, IL10RB, IL18R1, IL18RAP, IL1B, IL1R1, IL1R2, IL1RAP, IL1RN, IL2RB, IL7R, IMPA2, IRAK3, ISOC1, ITGA2B, ITGA4, ITGA7, ITK, ITM2A, ITPKC, JUNB, KCNJ2, KHDC4, KIF1B, KL, KLHL2, KLHL3, KLRB1, KLRC3, KLRD1, KLRF1, KLRG1, KLRK1, KPNA5, LAIR1, LANCL1, LAX1, LBH, LCK, LCN2, LDHA, LDHB, LDLRAP1, LEF1, LEPROTL1, LGALS1, LGALS2, LHFPL2, LILRA3, LILRA5, LIMK2, LIN7A, LIPT1, LMNB1, LRPPRC, LRRFIP2, LRRN3, LTB4R, LTF, LY9, LY96, MAL, MALT1, MAN1A1, MAN1C1, MANSC1, MAOA, MAP1LC3B, MAPK14, MARCKS, MARCKSL1, MARCO, MCTP2, MEF2C, MERTK, MGAM, MKNK1, MLLT3, MME, MMP8, MMP9, MPO, MS4A1, MS4A3, MS4A4A, MSRB2, MTF1, MYOM2, NARF, NCF4, NDST2, NELL2, NFE2, NFIL3, NMT2, NOC3L, NOL11, NOP53, NQO2, NR1D2, NRN1, NSUN3, ODC1, OLFM4, OPLAH, ORM1, OSBPL3, OSGEPL1, OSM, P2RX1, P2RY14, PABPC4, PADI4, PCOLCE2, PDGFC, PDZD8, PEBP1, PFKFB2, PFKFB3, PFKFB4, PGD, PGLYRP1, PIK3CB, PKIA, PLAAT4, PLEKHA1, PLP2, PLSCR1, PNOC, POR, PPP1R3D, PPP3CC, PRDM5, PRF1, PRKACB, PRKCD, PRKCH, PRKCQ, PRKX, PROS1, PRTN3, PSTPIP2, PTGDR, PTPN4, PTX3, PYGL, QPCT, RAB13, RAB20, RAB27A, RAB31, RAB32, RALB, RASGRP1, RBBP7, RETN, RFX5, RGL1, RHAG, RNASE2, RNASE3, RNF125, RPL10A, RPL13A, RPL15, RPL19, RPS6KA5, RRAGD, RRN3, RTN1, RUNX3, S100A11, S100A12, S100A9, S100P, SACS, SAMSN1, SATB1, SCML1, SEMA4A, SERINC5, SERPINB1, SERPINB2, SERPINF1, SH2D1A, SH3GLB1, SH3YL1, SIDT1, SIGLEC5, SIGLEC9, SLC11A1, SLC16A3, SLC16A6, SLC22A4, SLC25A37, SLC28A3, SLC38A1, SLC66A3, SLC7A5, SLCO4C1, SLPI, SMARCD3, SMPDL3A, SMYD2, SNRPA1, SNX3, SOCS3, SOD2, SPI1, SPOCK2, SPON2, SPTLC2, SQOR, SRPK1, STAT4, STK3, STK39, STOM, STX11, STXBP2, SUCLG2, SULT1B1, SYNJ2BP, TARBP1, TBC1D4, TBXAS1, TCERG1, TCF7, TCL1A, TCN1, TCN2, TGFBI, TGFBR3, THAP12, THBS1, TIAM1, TIMP1, TIMP2, TLR2, TLR5, TLR8, TMCC2, TMEM45A, TNFAIP6, TOX, TP53I3, TPST1, TRAF5, TRAT1, TRIB2, TSPAN13, TSPAN2, TTC19, TXK, TXN, UBA2, UBAP1, UBASH3A, UBE2H, UGCG, UPP1, USPL1, VNN1, VSIG4, WFDC1, WIPI1, XCL1, YIPF1, ZAP70, ZDHHC3, ZNF14, ZNF302, ZNF430, ZNF83, ZYX

Column: pone.0184159.s001.xlsx-Table_K-Gene; pone.0184159.s001.xlsx-Table_K-Name
Genes (226): ABLIM1, ACSL1, ADA, ADM, AIM2, ALPL, ANXA3, APOBEC3B, ARG1, AZU1, B4GALT5, BACH2, BATF, BAZ1A, BCL2A1, BMX, BPI, BTN3A2, C1QB, C3AR1, CA4, CASP5, CCR3, CCR7, CD160, CD163, CD177, CD2, CD24, CD3D, CD3E, CD3G, CD52, CD55, CD7, CD82, CD86, CD8A, CD96, CEACAM1, CEACAM6, CEBPD, CHI3L2, CKAP4, CLC, CLEC1B, CLEC2D, CLEC4E, CLEC5A, CNIH4, CPVL, CR1, CRIP1, CRISP3, CST7, CXCL10, DAAM2, DEFA4, DENND3, DHRS9, DYRK2, DYSF, EBI3, ENTPD7, EPHX2, ETS2, ETV7, EVL, F5, FAS, FBL, FCAR, FCER1A, FCGR1A, FFAR2, FGL2, FHIT, FKBP5, FLOT1, FLT3LG, FPR1, G0S2, GCA, GIMAP5, GK, GPR18, GRB10, GZMA, GZMH, GZMK, GZMM, HIP1, HK3, HLA-DMA, HLA-DMB, HLA-DPA1, HLA-DRA, HP, ID3, IDI1, IFI35, IFIT3, IFITM3, IL18R1, IL18RAP, IL1B, IL1R2, IL1RN, IL32, IL7R, IRAK3, IRF7, ITM2A, JUNB, KCNJ15, KCNJ2, KIF1B, KLHL2, KLHL3, KLRB1, KLRD1, KLRF1, KLRG1, LAMP3, LAP3, LBH, LCK, LCN2, LDHB, LEF1, LGALS2, LHFPL2, LILRA3, LILRA5, LIME1, LIMK2, LIN7A, LRRN3, LTB4R, LTF, LY9, MAL, MAN1C1, MAPK14, MCTP2, MGAM, MKNK1, MMP8, MMP9, MMRN1, MPO, MS4A3, MS4A4A, MTF1, NCR3, NECTIN2, NELL2, NFIL3, NFKBIA, NMT2, OLFM4, ORM1, OSM, P2RY10, PFKFB2, PFKFB3, PGD, PGLYRP1, PLEKHA1, PLSCR1, PRTN3, PSTPIP2, PTPN4, PYGL, RAB20, RALB, RASGRP1, RETN, RNASE2, RNASE3, RNF125, RNF24, RPL34, RPS15A, RRAGD, RSAD2, S100A12, S100P, SAMSN1, SERPINB1, SERPING1, SESN1, SH2D1A, SIGLEC5, SIGLEC9, SLAMF7, SLC1A3, SLCO4C1, SLPI, SMPDL3A, SNX10, SOCS3, SQOR, TBC1D4, TCF7, TCN1, TGFBI, THBS1, TLR2, TLR5, TNFAIP3, TNFAIP6, TOR1B, TRAF3IP3, TRAT1, TRIB1, TRIB2, TRIM25, TXK, UBASH3A, UGCG, VIPR1, VNN1, WARS1, ZC3H12A, ZNF32

Column: pone.0184159.s001.xlsx-Table_L-ID
Genes (167): ABLIM1, ACSL1, ADM, AIM2, ALPL, ANXA3, ARG1, B4GALT5, BACH2, BATF, BCL2A1, BMX, BPI, C1QB, C3AR1, CA4, CASP5, CCR3, CCR7, CD160, CD163, CD177, CD2, CD3D, CD3E, CD3G, CD55, CD8A, CD96, CEACAM1, CEACAM6, CEBPD, CKAP4, CLC, CLEC1B, CLEC2D, CLEC4E, CLEC5A, CNIH4, CR1, CRISP3, CST7, DAAM2, DEFA4, DHRS9, DYRK2, DYSF, ENTPD7, EPHX2, ETS2, EVL, F5, FBL, FCAR, FCER1A, FCGR1A, FFAR2, FKBP5, FLOT1, FLT3LG, FPR1, G0S2, GIMAP5, GK, GPR18, GRB10, GZMA, GZMH, GZMK, HIP1, HK3, HLA-DMA, HLA-DMB, HLA-DPA1, HP, ID3, IDI1, IFITM3, IL18R1, IL18RAP, IL1B, IL1R2, IL1RN, IL7R, IRAK3, ITM2A, JUNB, KCNJ2, KIF1B, KLHL2, KLRB1, KLRD1, KLRF1, KLRG1, LBH, LCK, LCN2, LDHB, LEF1, LGALS2, LHFPL2, LILRA3, LILRA5, LIMK2, LIN7A, LRRN3, LTB4R, LTF, LY9, MAL, MAN1C1, MAPK14, MCTP2, MGAM, MKNK1, MMP8, MMP9, MPO, MS4A4A, MTF1, NELL2, NFIL3, NMT2, OLFM4, ORM1, OSM, PFKFB2, PFKFB3, PGD, PGLYRP1, PLEKHA1, PLSCR1, PSTPIP2, PTPN4, PYGL, RAB20, RALB, RASGRP1, RETN, RNASE2, RNASE3, RNF125, RRAGD, S100A12, S100P, SAMSN1, SERPINB1, SH2D1A, SIGLEC5, SIGLEC9, SLPI, SMPDL3A, SOCS3, SQOR, TBC1D4, TCF7, TCN1, TGFBI, TLR2, TLR5, TNFAIP6, TRAT1, TRIB2, TXK, UBASH3A, UGCG, VNN1
